Source: Rummagene, which extracts columns of genes from supplementary tables. Genes are given as human symbols even where the study used another organism, and not in the table's order.

Genes (1869): AAK1, AAMP, ABCB10, ABCC1, ABCF1, ABHD12, ABI1, ABI3, ABLIM1, ABRACL, ACACA, ACER3, ACKR1, ACOD1, ACOT13, ACP5, ACSS1, ACTB, ACTG1, ACTN1, ACTR2, ADAM19, ADAM8, ADCY4, ADD2, ADD3, ADGRE3, ADGRE5, ADGRG1, ADGRG3, ADRB2, AGO2, AGPAT2, AGTPBP1, AHI1, AHNAK, AHSA1, AIG1, AK1, AK3, AKAP12, AKAP13, AKAP5, AKAP9, AKNA, ALAS1, ALCAM, ALDH2, ALDOA, ALKBH6, ALMS1, ALOX5AP, AMD1, AMFR, ANKH, ANKRD11, ANKRD12, ANKRD44, ANKRD50, ANO6, ANP32E, ANXA1, ANXA2, ANXA4, ANXA5, APBB1IP, APEX1, APH1B, APP, ARAP2, ARAP3, ARF6, ARHGAP15, ARHGAP17, ARHGAP18, ARHGAP24, ARHGAP25, ARHGAP26, ARHGAP6, ARHGDIB, ARHGEF10L, ARID5B, ARL11, ARL4A, ARL4C, ARL6IP1, ARL6IP4, ARL8B, ARPC1B, ARPC2, ARPC3, ARPC5, ARPC5L, ARRB2, ARRDC2, ASAH1, ASAP1, ASAP2, ASPH, ASXL2, ATE1, ATF1, ATF3, ATF4, ATG3, ATM, ATP1B3, ATP2B1, ATP2B4, ATP5IF1, ATP5MC2, ATP6AP2, ATP6V0B, ATP6V0C, ATP6V0D1, ATP6V0E1, ATP6V1A, ATP6V1B2, ATP8B4, ATP9A, ATRAID, ATRX, ATXN1, ATXN10, ATXN7L3B, B2M, B3GALT5, B3GNT2, B3GNT7, B4GALT5, BACH1, BACH2, BANK1, BASP1, BATF, BAZ1A, BAZ1B, BAZ2B, BBX, BCAS3, BCAS4, BCL11A, BCL2, BCL2A1, BCL2L11, BCL7A, BCLAF1, BCORL1, BCR, BDP1, BEND7, BEX3, BEX4, BHLHE40, BHLHE41, BIN1, BIN2, BIRC6, BLNK, BLOC1S1, BLOC1S2, BLVRB, BMP2K, BNIP3L, BPTF, BRD2, BRD4, BRI3, BRI3BP, BSG, BST2, BTG1, BTG2, BTK, BTLA, BZW1, BZW2, C1QBP, C1orf50, C3, C5AR1, CA2, CA3, CABYR, CACHD1, CACYBP, CALCOCO2, CALHM6, CALR, CAMK2D, CAMK2G, CAMK4, CAMKK2, CANX, CAPG, CAPN2, CAPSL, CASP3, CASP9, CASS4, CAST, CAVIN3, CBX3, CCDC122, CCDC50, CCDC69, CCDC85B, CCDC88A, CCKAR, CCN1, CCND2, CCND3, CCNI, CCPG1, CCR1, CCR2, CCR4, CCR5, CCR7, CCS, CCSER2, CCT6A, CD180, CD1A, CD2, CD22, CD244, CD28, CD36, CD37, CD3D, CD3E, CD3G, CD44, CD48, CD5, CD52, CD59, CD5L, CD63, CD68, CD69, CD7, CD74, CD79A, CD79B, CD81, CD82, CD83, CD8A, CD8B2, CD9, CDC34, CDC42, CDC42SE2, CDCA7, CDH1, CDK13, CDK17, CDK2AP2, CDK6, CDKN1B, CDKN2D, CDV3, CEBPB, CEBPD, CELF1, CELF2, CEMIP2, CEP170, CEP83, CERS2, CFD, CFP, CGGBP1, CHCHD10, CHD2, CHD3, CHD4, CHD7, CHD9, CHMP2B, CHORDC1, CHPT1, CHRNA9, CHST1, CHST12, CIITA, CIRSR, CISD2, CISH, CITED2, CKB, CKS2, CLEC11A, CLEC1B, CLEC2D, CLEC4D, CLIC2, CLIC4, CLIC5, CLIP1, CLK1, CLNK, CMIP, CMPK1, CMPK2, CMTM7, CNBP, CNKSR3, CNN2, CNN3, CNOT4, CNOT6L, CNTRL, COBLL1, COL18A1, COMT, COPG2, CORO1A, CORO1C, COX8C, CPNE2, CPXM2, CRACD, CRACR2A, CREBRF, CREBZF, CREG1, CRIM1, CRIP1, CRISPLD2, CRYBG1, CSDE1, CSF1, CSF1R, CSF2RB, CSGALNACT2, CSK, CSNK1G3, CSRP1, CST7, CSTB, CTCF, CTLA4, CTNNB1, CTSB, CTSC, CTSD, CTSH, CTSS, CTSW, CTSZ, CUX1, CWC15, CX3CR1, CXCL10, CXCR4, CXCR5, CXCR6, CXXC5, CYLD, CYRIA, CYSLTR1, CYTH1, CYTIP, DAD1, DAG1, DAP, DAPP1, DAZAP2, DCAF12, DCLRE1C, DCXR, DDAH2, DDI2, DDX18, DDX21, DDX42, DDX46, DDX5, DDX6, DEGS1, DEK, DENND11, DENND1B, DGKA, DGKI, DGKZ, DHRS3, DHRS9, DHX36, DHX58, DIRAS2, DLC1, DMAC1, DMXL1, DNAJA1, DNAJB1, DNAJB2, DNAJC19, DNAJC8, DNASE2, DNM1L, DNM3, DOCK10, DOCK11, DOCK2, DOCK5, DOCK8, DOCK9, DOK2, DPM3, DPYSL2, DRAM2, DRC8, DSTN, DSTYK, DUS2, DUSP1, DUSP23, DUSP26, DUSP5, DUSP6, DUSP7, DYNC1H1, DYNLT1, DYNLT3, EAF2, EAPP, EBAG9, EBF1, EBI3, ECM1, EDARADD, EDEM1, EEA1, EEF1A1, EEF1B2, EEF1D, EEF1G, EEF2, EEF2K, EFHD2, EFNB2, EGR1, EGR2, EHBP1L1, EHD4, EID1, EIF1, EIF2AK2, EIF2S2, EIF3A, EIF3E, EIF3F, EIF3H, EIF3K, EIF3L, EIF3M, EIF4A1, EIF4B, EIF4EBP2, EIF5B, ELF1, ELK3, ELL3, ELMO1, ELOVL6, EMID1, EML2, EML4, EMP1, EMP2, EMP3, ENDOG, ENG, ENO1, ENTPD1, EOMES, EP300, EPB41, EPB41L2, EPC1, EPHX1, EPSTI1, ERBIN, ERG, ERI3, ERMP1, ERN1, ESAM, ESD, ESF1, ESYT1, ETNK1, ETS1, ETS2, EVI2A, EVI2B, EXOC7, EZR, F11R, F13A1, FABP5, FADS1, FAIM, FAM107B, FAM117A, FAM133B, FAM149A, FAM162A, FAM177A1, FAM43A, FAM53B, FAM76A, FAM78A, FASLG, FAU, FBH1, FBL, FBXL14, FBXO34, FBXW11, FBXW7, FCER1A, FCER1G, FCGR1A, FCGR3B, FCMR, FCRLA, FER, FERMT1, FERMT3, FEZ1, FGFR1OP2, FGL2, FGR, FHL2, FHOD1, FIBP, FICD, FKBP1A, FKBP3, FKBP4, FKBP5, FLI1, FLNA, FMC1, FNBP1, FNDC3B, FOS, FOSL2, FOXC1, FOXN3, FOXO1, FOXO3, FOXP1, FRMD4B, FRRS1, FRYL, FSCN1, FST, FTH1, FUT8, FXR1, FYB1, FYN, FYTTD1, G6PD, GAB2, GAB3, GABARAP, GABARAPL1, GABARAPL2, GABPB1, GADD45A, GADD45B, GALNT1, GALNT6, GALNT7, GAPDH, GATA1, GATA2, GATA3, GATAD1, GBP2, GBP5, GBP6, GCLC, GCLM, GCNT1, GCSAML, GDI2, GFI1, GFI1B, GFRA2, GGCT, GIMAP2, GIMAP6, GKAP1, GLIPR1, GLIPR2, GLO1, GLRX, GLRX5, GLTP, GLUD1, GLUL, GMCL2, GMPS, GNA15, GNAI2, GNB4, GNB5, GNG11, GNG2, GNG5, GNGT2, GNLY, GOLGA4, GOLGA5, GOLGB1, GON7, GP1BB, GP6, GP9, GPATCH8, GPIHBP1, GPR141, GPR155, GPR160, GPR171, GPR174, GPR18, GPR65, GPRIN3, GPX1, GPX4, GRAMD2B, GRAP2, GRAPL, GRB2, GRK3, GRK5, GRN, GRXCR2, GSAP, GSDMD, GSE1, GSR, GSTO1, GTF2B, GTF3C3, GUCY1A1, GUCY1B1, GUK1, GYPC, GZMA, GZMK, GZMM, H1-2, H2AC20, H2AX, HACD4, HAX1, HBS1L, HCAR3, HCK, HCST, HDAC7, HDAC9, HDC, HDGF, HDLBP, HECA, HEMGN, HEMK1, HERC1, HERPUD2, HES1, HEXIM1, HHEX, HIBADH, HIF1A, HINT1, HIPK1, HLA-DMA, HLA-DMB, HLA-DOB, HLA-DPA1, HLX, HMBS, HMGB1, HMGB2, HMGCS1, HMGN1, HMGN3, HMOX1, HNRNPM, HNRNPR, HNRNPUL1, HOOK1, HOOK3, HOPX, HOXA7, HOXA9, HPCAL1, HPSE, HRH4, HS2ST1, HS3ST1, HS3ST6, HSBP1, HSD17B11, HSDL2, HSH2D, HSP90AA1, HSP90B1, HSPA1A, HSPA4, HSPA8, HSPB1, HSPH1, HVCN1, ICAM3, ICE1, ID2, ID3, IDNK, IER2, IER5, IFI30, IFI6, IFIH1, IFIT2, IFIT3, IFITM5, IFNAR2, IFNG, IFNGR2, IFT74, IGF1R, IGF2, IGFLR1, IGSF6, IK, IKZF2, IKZF3, IL10, IL10RB, IL12RB2, IL13RA1, IL15, IL16, IL17RA, IL18BP, IL1B, IL1RN, IL2RB, IL2RG, IL33R, IL4I1, IL6ST, IL7R, IMP3, IMPDH2, INAFM2, INO80D, INPP4A, INPP4B, INPP5B, INPP5F, IPCEF1, IQGAP2, IQSEC1, IRAG2, IRF2BP2, IRF5, IRF7, IRF8, ISG15, ISG20, ITGA1, ITGA2B, ITGA5, ITGA6, ITGAD, ITGAL, ITGAM, ITGB1, ITGB2, ITGB3, ITGB4, ITK, ITM2B, ITM2C, ITPR1, ITPR2, JADE1, JAK1, JAK2, JAKMIP1, JDP2, JPT1, JSRP1, JTB, JUN, JUNB, JUND, KARS1, KAT6B, KATNA1, KCNA3, KCTD12, KDELR1, KDM4A, KDM5A, KDM5B, KDSR, KIAA0040, KIAA0513, KIAA0586, KIF2A, KIT, KLF1, KLF13, KLF2, KLF4, KLF6, KLHL24, KLHL6, KLRB1, KMT2A, KMT2E, KRR1, KRTCAP2, LACC1, LACTB, LAG3, LAMP3, LAMTOR1, LAMTOR2, LAMTOR4, LAPTM4A, LAPTM5, LAT, LAT2, LAX1, LBH, LBR, LCA5L, LCK, LCMT1, LCOR, LCP1, LCP2, LDB1, LDHB, LEF1, LFNG, LGALS3, LGALS9, LGALSL, LHFPL2, LIMD2, LIMS1, LIPA, LMNA, LMO2, LMO4, LNPEP, LOC102724594, LOC107984732, LOC107987457, LOC127814297, LPAR2, LPAR6, LPIN2, LRCH1, LRP1, LRRC8C, LRRC8D, LRRFIP1, LRRK1, LRRK2, LRRTM2, LSAMP, LSM14A, LSM4, LSP1, LST1, LTB, LTB4R, LTC4S, LUC7L3, LY6E, LY6S, LYL1, LYN, LYST, LYZ, MAF, MAFB, MAFG, MAML2, MAN1A2, MAN2A2, MAN2B1, MAP1LC3A, MAP2K3, MAP3K1, MAP4K4, MAPDA, MAPK14, MAPK3, MAPKAPK3, MAPRE2, MARCHF1, MARCHF2, MARCHF6, MARCKS, MARCKSL1, MAST4, MATK, MATR3, MAZ, MBD2, MBNL1, MBNL3, MCFD2, MCL1, MCM3, MCRIP1, MCTP2, MDFIC, MDM4, MEA1, MECP2, MED1, MED13L, MED30, MEF2C, MEGF9, MEIS1, MET, METTL1, METTL15, MFNG, MFSD12, MGAT5, MGLL, MGST1, MICAL1, MIDN, MIF, MILR1, MIMS2, MINPP1, MIS18BP1, MITF, MKKS, MKNK2, MLKL, MLLT3, MLLT6, MLNR, MMP1, MMP9, MOB2, MORC3, MPEG1, MPHOSPH8, MPP1, MRFAP1, MRPL1, MRPL14, MRPL17, MRPL23, MRPL33, MRPL41, MRPL52, MRPL57, MRPS6, MS4A1, MS4A7, MSI2, MSN, MSR1, MTF2, MTPN, MTSS1, MX1, MX2, MXD1, MXD4, MYADML2, MYB, MYBL2, MYC, MYCBP2, MYL5, MYL6, MYL6B, MYL9, MYLIP, MYO1F, MYO5A, MYO5C, MYO9B, MZT2B, NAAA, NAMPT, NAP1L1, NAPSA, NAV1, NCF1, NCF2, NCF4, NCK2, NCKAP1L, NCOA3, NCOA7, NCOR1, NDFIP1, NDRG1, NDRG2, NDST2, NDUFA13, NDUFA2, NDUFB7, NDUFV3, NEK7, NFATC3, NFE2, NFE2L2, NFIL3, NFKB1, NFKBIA, NFKBIE, NFKBIZ, NFU1, NFYB, NHSL1, NHSL3, NIBAN1, NIFK, NINJ1, NIPBL, NIPSNAP2, NIPSNAP3A, NKAPD1, NKG7, NLRC5, NMNAT3, NOCT, NOD1, NOL10, NOL4L, NONO, NOP10, NOP53, NOTCH2, NOX1, NPC2, NPM1, NPM3, NQO2, NR4A1, NR4A3, NREP, NRG1, NRGN, NRIP1, NRP2, NSA2, NSD3, NSMAF, NT5C2, NT5C3A, NUCKS1, NUDT17, NUDT9, NUPR2, NXPE3, NYNRIN, OAS3, OAZ1, OGFRL1, OPTN, OSBPL10, OSM, OSMR, OSTF1, OTULINL, OXCT1, OXR1, P2RY1, P2RY10, P4HB, PA2G4, PABPC1, PABPC4, PABPN1, PACS1, PAFAH1B1, PAFAH1B3, PAG1, PAIP1, PALM2AKAP2, PARD3, PARP1, PARP10, PARP12, PARP14, PARP4, PARP8, PARVB, PARVG, PAX5, PCBD2, PCBP2, PCDHGA6, PCM1, PCTP, PDCD4, PDE3B, PDE4B, PDE4D, PDIA3, PDIA5, PDIA6, PDLIM1, PEAK3, PEBP1, PECAM1, PEG3, PF4, PFKFB3, PFKL, PFN1, PGD, PGK1, PGPEP1, PGS1, PHACTR1, PHC3, PHF10, PHF2, PHF3, PHGDH, PHIP, PHLDA2, PIAS1, PIK3C2B, PIK3IP1, PIK3R1, PIK3R5, PIKFYVE, PIP4K2A, PIP5K1B, PITHD1, PITPNC1, PITPNM1, PKD1L2, PKIB, PKM, PLA2G7, PLAAT4, PLAC8, PLAU, PLAUR, PLBD2, PLCB2, PLCG2, PLCL2, PLD4, PLEC, PLEK, PLEKHA2, PLEKHB2, PLEKHF2, PLEKHG1, PLEKHO1, PLK2, PLK4, PLOD2, PLP2, PLPP7, PLXDC2, PMEPA1, PML, PNISR, PNPLA8, PNRC1, PNRC2, POLA2, POLD1, POLD2, POLDIP2, POLI, POLR2L, POLR3K, POU2F2, PPA2, PPIA, PPIG, PPP1CC, PPP1R12A, PPP1R14B, PPP1R37, PPP1R3D, PPP2R5A, PPP4R3A, PPP4R3B, PPTC7, PRDM1, PRDX1, PRDX5, PRELID1, PRF1, PRKACB, PRKAR1A, PRKAR2B, PRKCB, PRKCD, PRKCH, PRKD2, PRKD3, PRMT1, PRNP, PROM1, PRP4K, PRPF38B, PRR14L, PRR5, PRRC2B, PRSS57, PRXL2A, PSAP, PSAT1, PSIP1, PSMA2, PSMA6, PSMB1, PSMB10, PSMB5, PSMB8, PSMD2, PSMG3, PSTPIP2, PTBP3, PTGDR, PTGER4, PTGES3, PTMS, PTN, PTP4A2, PTP4A3, PTPN1, PTPN12, PTPN18, PTPN3, PTPN4, PTPN6, PTPRC, PTPRCAP, PTPRE, PTPRF, PTPRJ, PUF60, PUM1, PURA, PUS10, PVRIG, PXK, PYGM, QDPR, R3HDM4, RAB10, RAB11FIP4, RAB14, RAB19, RAB21, RAB27B, RAB32, RAB37, RAB38, RAB6B, RAB8B, RAB9A, RABAC1, RABGAP1L, RAC1, RAC2, RACK1, RAD21, RALGPS2, RAMP2, RANBP2, RAP1B, RAP2B, RAPGEF3, RAPGEF6, RARA, RARRES1, RASA2, RASA3, RASAL2, RASAL3, RASGRP1, RASGRP2, RASSF2, RB1CC1, RBL2, RBM12B, RBM25, RBM26, RBM38, RBM47, RBMS1, RBPJ, RBPMS, RBPMS2, RC3H1, RCAN3, RCBTB1, RCSD1, RDX, REL, REPIN1, RERE, RESF1, RETREG1, RFC1, RFLNB, RFTN1, RFX3, RGS1, RGS10, RGS18, RGS19, RGS2, RGS3, RHOA, RHOB, RHOF, RHOH, RHOQ, RICTOR, RILPL2, RIN2, RIOK3, RIPOR2, RNASE1, RNASE6, RNASET2, RNF11, RNF128, RNF130, RNF144A, RNF150, RNF187, RNF213, RNF216, RNF217, RNF24, RNF41, RNPS1, ROCK1, ROMO1, RORA, RPIA, RPLP0, RPLP1, RPLP2, RPN1, RPN2, RPSA2, RRAS, RRBP1, RSBN1L, RSF1, RTF1, RTN3, RTN4, RTP4, RTRAF, RUBCNL, RUFY3, RUNX3, S100A11, S100A4, S100A8, S100PBP, S1PR1, S1PR5, SACM1L, SAMD3, SAMD9, SAMHD1, SAP18, SAR1A, SARAF, SARS1, SASH1, SAT1, SATB1, SCAF11, SCARB2, SCCPDH, SCIMP, SCML4, SDC4, SDCCAG8, SDF2L1, SDSL, SEC11A, SEC11C, SEC61G, SEC62, SELENOT, SELENOW, SELL, SELPLG, SEM1, SEMA4D, SEMA6D, SENP6, SEPTIN11, SEPTIN6, SEPTIN7, SEPTIN9, SERBP1, SERF2, SERINC2, SERP1, SERPINB10, SERPINB9, SERPINE2, SESN3, SET, SETD2, SETD5, SETX, SF3B5, SF3B6, SFRP5, SFT2D3, SGK1, SGPL1, SH2D1A, SH3BGRL3, SH3BP5, SH3GLB1, SH3KBP1, SHF, SHISA5, SIAH2, SIPA1L1, SIT1, SKAP1, SKAP2, SKI, SKIL, SLA2, SLBP, SLC11A1, SLC16A3, SLC18A2, SLC1A5, SLC24A3, SLC24A5, SLC25A15, SLC25A30, SLC25A4, SLC25A6, SLC2A6, SLC38A1, SLC38A8, SLC3A2, SLC40A1, SLC44A1, SLC45A3, SLC46A2, SLC4A7, SLC67A1, SLC6A4, SLC6A6, SLC71A1, SLC7A11, SLC9D1, SLCO3A1, SLK, SLMAP, SLTM, SMAD7, SMAP2, SMARCA5, SMARCC1, SMARCE1, SMC6, SMCHD1, SMIM14, SMIM5, SMOX, SNAPC1, SNRK, SNRNP25, SNRNP48, SNRPD1, SNRPD2, SNRPF, SNTB2, SNX10, SNX13, SNX29, SNX9, SOCS1, SOCS3, SOD1, SOD2, SON, SOX4, SPARC, SPATA13, SPCS3, SPECC1, SPEN, SPI1, SPIB, SPIN3, SPINT2, SPN, SPOCK2, SPP1, SPRY2, SPTBN1, SQLE, SQSTM1, SREK1IP1, SRGN, SRI, SRRM1, SRSF6, SRXN1, SSBP2, SSBP3, SSH2, SSR3, SSR4, SSRP1, ST3GAL2, ST3GAL4, ST3GAL6, ST6GAL1, ST6GALNAC6, STAG2, STAM, STAP1, STARD10, STARD13, STARD4, STARD5, STAT1, STAT3, STAT4, STAT5B, STIM1, STIP1, STK10, STK24, STK38, STMN1, STOM, STRBP, STX11, STX3, STX7, STXBP1, SUB1, SUCO, SUGT1, SUN2, SUPT16H, SUPT4H1, SUSD1, SVIL, SVIP, SWAP70, SYF2, SYK, SYN1, SYNE1, SYNE2, SYNGR1, SYNGR2, SYS1, SYTL2, SYTL3, TACC1, TADA3, TAF1D, TAF7, TAGAP, TAL1, TALDO1, TAP2, TASL, TAX1BP1, TBC1D1, TBC1D2B, TBC1D4, TBC1D8, TBC1D9, TBCA, TBL1XR1, TBX21, TBXA2R, TBXAS1, TCEA1, TCEAL2, TCEAL8, TCEANC2, TCF3, TCF4, TCF7, TCF7L2, TCIRG1, TCP11L2, TDP2, TEC, TEKT5, TENT5A, TESPA1, TFAM, TFDP2, TFPI, TFR2, TFRC, TGFA, TGFB1, TGFBI, TGFBR2, TGIF1, THAP5, THBD, THBS1, THEMIS, THOC2, THOC7, TIAM1, TIMM23, TIMM8B, TIMP1, TIMP3, TKT, TLE5, TLR8, TMBIM4, TMBIM6, TMCC1, TMCO4, TMED2, TMEM106B, TMEM121, TMEM123, TMEM147, TMEM14C, TMEM154, TMEM160, TMEM163, TMEM165, TMEM176B, TMEM181, TMEM230, TMEM243, TMEM254, TMEM258, TMEM40, TMEM63A, TMEM71, TMSB10, TNFAIP3, TNFRSF13B, TNFRSF13C, TNFRSF18, TNFRSF1B, TNFRSF21, TNFRSF25, TNFRSF4, TNFSF10, TNFSF13B, TNFSF8, TNIK, TNIP1, TNRC18, TNRC6B, TNRC6C, TOB2, TOMM6, TOP1, TOP2B, TOR2A, TOX, TP53I11, TP53INP1, TPD52-MRPS28, TPM1, TPR, TPRKB, TPST2, TRA2B, TRAF3, TRAF3IP3, TREML1, TRERF1, TREX1, TRIB1, TRIB2, TRIM24, TRIM25, TRIM34, TRIM55, TRIO, TRIP11, TRMT112, TRPC6, TSC22D1, TSC22D3, TSHZ2, TSKU, TSPO, TST, TTC3, TTC39B, TTC39C, TTF1, TUBA1A, TUBA1C, TUBB1, TUBB4B, TUT4, TUT7, TXK, TXNDC11, TXNIP, TXNL1, TXNL4A, TXNRD1, TYROBP, U2SURP, UBA7, UBALD2, UBB, UBC, UBD, UBE2B, UBE2D2, UBE2V2, UBL3, UBN1, UBQLN1, UBR4, UBXN2A, UBXN4, UBXN8, UCP2, UFC1, UNC93B1, UPF2, UQCRHL, USE1, USP18, USP24, USP3, USP36, UTP11, UTP3, UTRN, VAMP4, VAMP5, VAMP8, VAPB, VAT1, VAV3, VCF1, VCP, VDAC3, VEZT, VIM, VMP1, VOPP1, VPREB3, VPS13A, VPS13C, VPS72, VSIR, WAC, WBP11, WBP1L, WBP4, WDFY3, WDFY4, WDR75, WDTC1, WEE1, WFDC2, WIPF1, XBP1, XCL2, XRN2, YARS1, YBX3, YEATS2, YIF1B, YPEL3, YTHDC1, YWHAE, YWHAG, YWHAH, YWHAQ, YWHAZ, ZBTB1, ZBTB18, ZBTB20, ZBTB38, ZBTB4, ZBTB44, ZC2HC1C, ZC3H11C, ZC3H12D, ZC3HAV1, ZDHHC14, ZEB1, ZEB2, ZFHX3, ZFP36, ZFP36L1, ZFP36L2, ZFP62, ZFPM1, ZMAT2, ZMYND11, ZMYND8, ZNF146, ZNF148, ZNF207, ZNF217, ZNF292, ZNF296, ZNF326, ZNF341, ZNF345, ZNF366, ZNF395, ZNF436, ZNF618, ZNF638, ZNF644, ZNF652, ZNF655, ZNF664, ZNF683, ZNF827, ZNRF1, ZRANB1, ZRANB2, ZYX
Column: 12864_2024_11030_MOESM5_ESM.xlsx-Egyptian_fruit_bat-human

Genes (1518): AAK1, ABCA1, ABHD12, ABHD5, ABLIM1, ACAA1, ACAP1, ACER3, ACOT13, ACP5, ACSL4, ACSL5, ACTB, ACTG1, ACTN1, ACTN4, ACTR2, ACTR3, ADA2, ADAM19, ADAM8, ADAMTSL4, ADAP2, ADD1, ADD3, ADGRE5, ADGRG1, ADGRL2, ADRM1, AFF1, AGBL4, AGPAT2, AHCTF1, AHCY, AHI1, AHR, AIF1, AIP, AKAP17A, AKAP9, AKIRIN2, AKR1A1, AKR7A2, ALCAM, ALDH2, AMPD3, ANAPC13, ANGPTL1, ANGPTL4, ANKRD10, ANKRD12, ANKRD13A, ANKRD37, ANTXR2, ANXA1, ANXA11, ANXA2, ANXA4, ANXA5, ANXA6, ANXA7, AP2A2, AP2M1, AP2S1, AP3B1, APBB1IP, APH1A, APOE, APP, APPL1, AQP3, ARAP2, ARF6, ARFGAP3, ARG1, ARGLU1, ARHGAP1, ARHGAP10, ARHGAP15, ARHGAP17, ARHGAP24, ARHGAP31, ARHGAP45, ARHGAP5, ARHGDIA, ARHGDIB, ARHGEF10L, ARID4A, ARID4B, ARL4C, ARL6IP1, ARL6IP5, ARL8B, ARPC1B, ARPC2, ARPC3, ARPC4, ARPC5, ARPC5L, ARRB2, ARRDC2, ARRDC3, ARRDC4, ASAH1, ASAP1, ASAP2, ASRGL1, ATAD2B, ATF3, ATF4, ATF6, ATG3, ATG4D, ATP1A1, ATP1B1, ATP2B1, ATP5F1A, ATP5F1C, ATP5IF1, ATP5MC1, ATP5MC2, ATP5MC3, ATP5MG, ATP5PF, ATP6AP1, ATP6AP2, ATP6V0B, ATP6V0E1, ATP6V1B2, ATP6V1C1, ATP6V1D, ATP6V1E1, ATP6V1F, ATP8A1, ATP8B4, ATRX, ATXN10, B2M, B3GNT2, BACH1, BAG2, BANK1, BATF3, BAZ1A, BCL11A, BCL2A1, BCL6, BECN1, BEX1, BHLHE40, BHLHE41, BIN1, BIRC3, BLK, BLNK, BLTP1, BLVRB, BMP2K, BNIP3, BNIP3L, BPTF, BRD2, BRI3, BST2, BTK, C1QBP, C1orf21, C4BPB, C5AR1, CALM1, CALM3, CALR, CAMK4, CANX, CAP1, CAPG, CAPN2, CAPSL, CAPZA1, CAPZA2, CARD9, CASC3, CASP1, CASP7, CAST, CBLB, CBX4, CCDC50, CCDC6, CCDC69, CCDC88A, CCL14, CCL2, CCL4, CCL5, CCL8, CCNB1IP1, CCND2, CCND3, CCPG1, CCR1, CCR2, CCR7, CCT3, CD14, CD163, CD164, CD19, CD2, CD207, CD22, CD244, CD247, CD2AP, CD2BP2, CD300C, CD302, CD36, CD37, CD3D, CD3E, CD40, CD44, CD47, CD5, CD53, CD58, CD63, CD68, CD79A, CD79B, CD80, CD81, CD84, CD86, CD8A, CD9, CD93, CDC123, CDC25B, CDIP1, CDK6, CDKN1A, CDKN1B, CDV3, CEBPA, CEBPB, CEBPD, CEP170, CERK, CETN3, CFD, CFL1, CGAS, CHCHD10, CHD3, CHIC2, CHMP2A, CHPT1, CHRAC1, CHRNB1, CIART, CIITA, CISD2, CKB, CLDN4, CLEC5A, CLEC7A, CLIC2, CLIC4, CLINT1, CLIP1, CLOCK, CLTA, CLTB, CLTC, CMC1, CMTM7, CNBP, CNDP2, CNN2, CNOT6L, CNP, CNR2, CNST, COBLL1, COMMD3, COP1, CORO1A, CORO1B, CORO1C, COX17, COX5A, COX5B, COX7A1, COX7A2, COX7B, COX7C, COXFA4L3, CPM, CPNE3, CPSF6, CREBZF, CRIM1, CRK, CRLF3, CRTAM, CRYBG1, CSF1R, CSF2RB, CSF3R, CSGALNACT2, CSNK1G3, CSRNP1, CSRP1, CST3, CST7, CSTB, CTRC, CTSA, CTSB, CTSC, CTSD, CTSH, CTSS, CTSW, CTSZ, CUL1, CUX1, CX3CR1, CXCL2, CXCL8, CXCR4, CXXC5, CYB561A3, CYBA, CYBB, CYBRD1, CYC1, CYCS, CYFIP2, CYP1A1, CYP1B1, CYTIP, DAB2, DAPK1, DAPL1, DAPP1, DAZAP1, DBI, DBNDD2, DBNL, DCAF6, DCXR, DDIT4, DDOST, DDX17, DDX21, DDX3X, DDX5, DEGS1, DEK, DENND5A, DENND5B, DEPDC7, DERL3, DHRS1, DHRS9, DHX9, DIPK1A, DNAJC3, DNASE1L1, DNASE1L3, DNASE2, DNLZ, DOCK4, DPY30, DPYSL2, DRAM1, DSE, DTNBP1, DUSP1, DUSP2, DUSP5, DUSP6, DUT, DYNC1I1, DYNC1LI1, DYNLL1, DYNLT3, DYRK2, EBF1, ECHS1, ECM1, EDEM2, EEA1, EEF1A1, EEF1B2, EEF1G, EEF2, EEIG1, EEIG2, EHD1, EIF1, EIF1B, EIF3E, EIF3I, EIF3L, EIF4A1, EIF4E3, EIF4EBP1, EIF4G3, ELF1, ELK3, ELL3, EMILIN2, EMP1, EMP3, ENG, ENO1, EPB41, EPB41L2, EPHB6, EPHX2, EPN1, EPS15, ERAP2, ERBB3, ERLEC1, ERMARD, ETF1, ETHE1, ETS1, ETS2, ETV3, ETV6, EVI2B, EVL, EXO1, EZR, F13A1, FAABTP, FABP5, FAM117A, FAM76A, FBL, FBRSL1, FBXL20, FBXO7, FBXW11, FCER1A, FCER1G, FCGRT, FCHSD2, FCRLA, FER, FERMT3, FGD3, FGL2, FGR, FHL3, FLI1, FLII, FLNA, FLT3, FMNL2, FN1, FNBP4, FNIP1, FOLR1, FOS, FOXN2, FOXO1, FOXP1, FSCN1, FTL, FUNDC1, FUS, FYB1, FYN, FZD5, G6PD, GADD45A, GADD45B, GALK1, GALNT1, GALNT7, GAPDH, GAREM1, GATA3, GBE1, GCC2, GGH, GHITM, GHSR, GIMAP4, GINM1, GKAP1, GLMP, GLT8D1, GLUD1, GLUL, GMFG, GNAI1, GNAI2, GNB2, GNB4, GNG10, GNLY, GNPTAB, GOLM1, GORASP2, GPAT4, GPCPD1, GPI, GPNMB, GPR108, GPR137B, GPR171, GPR174, GPR183, GPR34, GPSM3, GPX1, GPX4, GRB2, GRK3, GRK6, GRN, GSAP, GSDMD, GSE1, GSN, GSPT1, GSPT2, GSR, GTF2I, GUSB, GZMH, GZMK, H2AJ, H2AZ2, H3-3A, H3-3B, HAAO, HACD1, HACD4, HADH, HADHB, HAVCR2, HCK, HCLS1, HDAC1, HDAC7, HDIP1, HEBP1, HES1, HES6, HEXB, HHEX, HIF1A, HINT1, HLA-DOB, HLA-DRA, HMGA1, HMGB2, HMOX1, HMOX2, HNMT, HNRNPA0, HNRNPA1, HNRNPA2B1, HNRNPD, HNRNPH3, HNRNPL, HNRNPUL1, HOOK3, HSD11B1L, HSD17B4, HSP90AA1, HSP90AB1, HSP90B1, HSPA5, HSPA8, HUWE1, HVCN1, IARS1, ICAM1, ID2, ID3, IDH2, IDO1, IER3, IER3IP1, IER5, IER5L, IFI30, IFI6, IFITM3, IFNGR1, IFNGR2, IFRD1, IGSF6, IGSF8, IKBKG, IKZF1, IKZF2, IKZF3, IL10RA, IL10RB, IL13RA1, IL16, IL18, IL1R2, IL1RAP, IL21R, IL27RA, IL33R, IL36R, IL4I1, IL6R, IL7R, ILF2, IMMP2L, INSIG1, IQGAP1, IQGAP2, IQSEC1, IRAK2, IRF2BP2, IRF3, IRF4, IRF5, IRF8, IRS2, ISCU, IST1, ITGA2B, ITGA4, ITGAL, ITGAM, ITGB1, ITGB2, ITGB3, ITK, ITM2A, ITM2B, ITM2C, IVNS1ABP, JAG1, JAK1, JAK2, JAML, JCHAIN, JMJD1C, JOSD1, JPT1, KARS1, KAZN, KBTBD8, KCNA3, KCNAB3, KCNQ1, KCTD10, KDELR2, KDM7A, KHDRBS3, KIAA0040, KIAA0930, KIF26B, KIF2A, KIF5B, KIF7, KLF10, KLF13, KLF2, KLF3, KLF4, KLF6, KLF9, KLHL15, KLHL8, KLRB1, KLRG1, KLRK1, KMT2E, KPNA4, KYNU, LAIR1, LAMP1, LAMP2, LAMTOR1, LAMTOR2, LAMTOR4, LAMTOR5, LAP3, LAPTM4A, LAPTM5, LASP1, LAT2, LBR, LCK, LCP1, LCP2, LDHA, LDLRAD4, LDLRAP1, LEF1, LENG8, LFNG, LGALS1, LGALS3, LGALS8, LGALSL, LGMN, LIMD1, LIMD2, LIN37, LIPA, LITAF, LMNA, LMO2, LNPEP, LPGAT1, LPXN, LRP8, LRPAP1, LRRK1, LRRK2, LSP1, LUC7L3, LXN, LY86, LY96, LYN, LYST, LZTFL1, M6PR, MACF1, MACROH2A1, MAFG, MALSU1, MAMDC2, MAMDC4, MAN1A1, MAP1LC3A, MAP1LC3B, MAP2K2, MAP3K14, MAP3K8, MAP4K1, MAP4K4, MAPK6, MAPRE1, MAPRE2, MARCKS, MAT2A, MAX, MBNL1, MBOAT7, MCRIP1, MCUB, MCUR1, MDFIC, MDH1, ME2, MED12L, MED13L, MED21, MEF2A, MEF2C, MEF2D, METRNL, MFGE8, MFSD1, MGAT1, MGAT5, MGMT, MGP, MGST1, MGST3, MIEN1, MIF, MILR1, MLLT6, MNDA, MOB1A, MORF4L1, MPC2, MPHOSPH8, MPP1, MPV17L2, MRC1, MREG, MRPL11, MRPL24, MRPL43, MRPL57, MRPS25, MRPS9, MS4A2, MSN, MSR1, MSRB1, MTCH1, MTDH, MTMR6, MTSS2, MTURN, MVP, MX1, MYADM, MYC, MYCBP2, MYCL, MYD88, MYL12A, MYL9, MYO1C, MYO1E, MYO1F, MZB1, N4BP1, NAA50, NAAA, NACC2, NAGA, NAMPT, NAP1L1, NAPSA, NAV1, NCF1, NCF4, NCKAP1L, NCOR2, NCR1, NCS1, NDEL1, NDFIP1, NDFIP2, NDUFA1, NDUFA2, NDUFB10, NDUFS3, NDUFS5, NDUFV1, NECAP2, NEK6, NENF, NET1, NEXN, NFATC1, NFATC3, NFE2L2, NFIL3, NFKB1, NFKBIA, NFKBID, NFKBIZ, NFU1, NHERF1, NIBAN1, NIN, NKG7, NKTR, NME1, NME2, NOL4L, NOL9, NOP10, NOTCH1, NOTCH2, NPC2, NPEPPS, NPLOC4, NPM1, NQO1, NQO2, NR4A1, NR4A2, NR4A3, NRP2, NRXN1, NSD3, NT5C3A, NTAN1, NUCKS1, NUCLEOLIN, NUDT3, NUP50, NXN, OAS1, OAS2, OAZ1, ODC1, OGFRL1, OPA1, OS9, OSBPL8, OSBPL9, OSTC, OSTF1, OTULINL, OXCT1, P2RY1, P2RY10, P2RY14, P2RY8, P3H1, PABPC1, PADI2, PAG1, PAICS, PALM2AKAP2, PAM16, PARM1, PARP1, PARP8, PARVB, PAX5, PCGF5, PCNP, PCNX1, PDCD6, PDE3B, PDE4B, PDE4D, PDGFB, PDHA1, PDIA3, PDIA6, PDK1, PDLIM7, PDXK, PEA15, PECAM1, PFKL, PFN1, PGAM1, PGD, PGK1, PGLS, PHACTR1, PHC2, PHF21A, PHF3, PICALM, PID1, PIK3IP1, PIK3R1, PIM1, PIM3, PIR, PITPNA, PKIB, PLA2G7, PLAAT3, PLAC9, PLAUR, PLBD1, PLBD2, PLCD1, PLCG2, PLCL1, PLD4, PLEC, PLEK, PLEKHA1, PLEKHA2, PLEKHA5, PLEKHM2, PLEKHO1, PLK3, PLP2, PLVAP, PLXDC2, PLXNC1, PMAIP1, PMEPA1, PNISR, PNN, PNRC1, POLD1, POLR2G, POMP, POR, POU2AF1, PPAT, PPCS, PPIB, PPP1CB, PPP1CC, PPP1R12C, PPP1R18, PPP2CA, PPP2R5C, PPP3CA, PPT1, PRCP, PRDM1, PRDM2, PRDX1, PRDX2, PRDX5, PREX1, PRF1, PRKACB, PRKAR1A, PRKCD, PRKCQ, PRKD3, PRR13, PRR5, PRRC2B, PRRG4, PRXL2A, PSAP, PSENEN, PSIP1, PSMA1, PSMA4, PSMA6, PSMA7, PSMB2, PSMB8, PSMB9, PSMD13, PSME3IP1, PSPC1, PSTPIP1, PTBP3, PTGER4, PTGR1, PTH1R, PTMA, PTP4A2, PTPN1, PTPN12, PTPN18, PTPN22, PTPN4, PTPN6, PTPRC, PTPRCAP, PTPRJ, PTPRO, PVRIG, PYCARD, PYGL, QKI, QPCT, RAB10, RAB11A, RAB1A, RAB22A, RAB30, RAB32, RAB5C, RAB7A, RAB8B, RAB9A, RABGAP1, RABGAP1L, RAC1, RAC2, RACK1, RALA, RALB, RALBP1, RALGPS2, RAMP1, RAMP2, RANBP2, RAP1B, RARA, RASA3, RASAL2, RASGRP1, RASGRP2, RASSF1, RASSF4, RASSF5, RASSF8, RBM18, RBM25, RBM38, RBMS1, RBMX, RBPJ, RCAN3, RCSD1, RDX, REEP5, REL, RELB, RELL1, RER1, RESF1, RETREG1, REV1, REX1BD, RFC1, RFTN1, RGCC, RGS1, RGS10, RGS16, RGS18, RGS19, RGS2, RHEB, RHEX, RHOA, RHOB, RHOC, RHOF, RHOH, RHOQ, RILPL2, RIN2, RIN3, RING1, RNASE4, RNF13, RNF149, RNF19A, RNF19B, RNH1, RNPEP, RORA, RP2, RPA2, RPLP2, RPSA, RRAGC, RRBP1, RSF1, RSRC2, RTN4, RUFY2, RUFY3, RUNX1, RUNX2, RUNX3, RXRA, RYBP, S100A1, S100A10, S100A11, S100A12, S100A4, S100A6, S100A8, S100Z, S1PR1, S1PR4, SAMD9, SAMHD1, SAMSN1, SAT1, SATB1, SBK1, SCAF11, SCAP, SCAPER, SCARB1, SCARB2, SCIMP, SCML4, SDC2, SDC3, SDCBP, SDCCAG8, SDHB, SDS, SEC11C, SEC13, SEC61A1, SEC61B, SEC61G, SELENOH, SELENOS, SELENOW, SELL, SEMA4A, SEPHS1, SEPTIN1, SEPTIN6, SEPTIN7, SEPTIN9, SERBP1, SERINC3, SERP1, SERPINB1, SERPINB10, SERPINB8, SERPINB9, SERPINF1, SERPINI1, SERTAD1, SESTD1, SETX, SF3B1, SGK1, SGPP1, SH2B3, SH3BGRL3, SH3BP5, SH3GLB1, SHTN1, SIGIRR, SINHCAF, SIT1, SKAP1, SKAP2, SKIL, SLAMF9, SLC10A3, SLC11A1, SLC11A2, SLC15A3, SLC15A4, SLC25A3, SLC25A5, SLC25A6, SLC30A1, SLC36A1, SLC39A11, SLC3A2, SLC43A2, SLC44A1, SLC44A2, SLC46A3, SLC49A3, SLC50A1, SLC5A10, SLC66A3, SLC6A6, SLC6A9, SLC71A2, SLC7A11, SLC7A7, SLC8A1, SMAD2, SMAP2, SMARCA4, SMARCB1, SMARCE1, SMC4, SMC6, SMCHD1, SMIM14, SMIM15, SMIM7, SMPDL3A, SMS, SNAP23, SNRK, SNRPB, SNRPC, SNRPD2, SNRPN, SNX10, SNX17, SNX2, SNX21, SNX3, SNX6, SNX8, SNX9, SOCS1, SOCS6, SOD1, SORL1, SOX13, SP110, SP3, SPACA3, SPAG9, SPCS1, SPCS3, SPEN, SPI1, SPINT2, SPNS1, SPOCK2, SPON2, SPPL2A, SPTAN1, SPTBN1, SQSTM1, SREBF2, SRGN, SRI, SRRM2, SRSF10, SRSF11, SRXN1, SSR1, SSR3, ST6GALNAC4, ST8SIA4, STAG2, STK17A, STK17B, STK24, STK38, STK38L, STK4, STOM, STPG4, STX11, STX12, STX7, SUCO, SULF1, SULT1A3, SUMO1, SUMO2, SUN2, SUPT4H1, SWAP70, SYK, SYNCRIP, SYTL2, SYTL3, SZRD1, TAF10, TAF1D, TAGAP, TALDO1, TAMALIN, TAOK3, TAX1BP3, TBC1D10C, TBC1D20, TBC1D9B, TBCD, TBX21, TBXAS1, TCF3, TCF4, TCF7, TENT5A, TENT5C, TERF2IP, TESC, TFDP1, TFEB, TFEC, TFG, TFRC, TGFBI, TGFBR1, TGFBR3, TGIF1, TGIF2, THBS1, THRAP3, TIFAB, TIMP1, TIPARP, TKT, TLE4, TLE5, TLN1, TLR2, TLR4, TLR8, TMA7, TMBIM6, TMCC3, TMED10, TMEM109, TMEM123, TMEM131, TMEM134, TMEM150C, TMEM176A, TMEM204, TMEM208, TMEM243, TMEM258, TMEM50A, TMEM59, TMSB10, TMSB4X, TMX4, TNFAIP3, TNFAIP8, TNFRSF13C, TNFRSF1A, TNFRSF1B, TNFRSF21, TNFSF11, TNFSF12, TNFSF13, TNFSF13B, TNNI2, TNRC6A, TNRC6B, TOLLIP, TOMM70, TOX, TP53I11, TPI1, TPM3, TPM4, TPT1, TRAF3IP3, TRAF4, TRAFD1, TRAPPC2L, TRAT1, TREM1, TRIB1, TRIM22, TRIM8, TRIO, TRMT10A, TRPV2, TSC22D1, TSC22D3, TSPAN13, TSPAN3, TSPAN31, TSPAN33, TSPO, TST, TTC14, TTC7A, TTYH3, TUBA1B, TUBB, TUBB2B, TUT4, TWF2, TXNDC17, TXNIP, TXNRD1, TYROBP, U2SURP, UBAC2, UBB, UBC, UBE2B, UBE2D3, UBN1, UBXN8, UCP2, UGCG, UNC119, UNC93B1, UPF3B, USF2, USP1, USP6NL, UVRAG, VASP, VAT1, VBP1, VCAN, VCF1, VDAC1, VDAC2, VIM, VLDLR, VMP1, VPREB1, VPS41, VRK2, VSIR, WARS1, WAS, WDFY2, WDR1, WDR81, WDR83OS, XBP1, XCL1, XRN2, XYLT1, YBX3, YKT6, YPEL2, YPEL3, YTHDC1, YWHAG, ZAP70, ZBTB10, ZBTB32, ZBTB37, ZBTB41, ZC3H12C, ZC3HAV1, ZDHHC3, ZDHHC9, ZEB2, ZFAND5, ZFP2, ZFP36, ZFP36L1, ZFP36L2, ZFP64, ZFYVE16, ZKSCAN1, ZMIZ1, ZNF22, ZNF292, ZNF318, ZNF385A, ZNF395, ZNF683, ZNF70, ZNRF2, ZRANB2, ZSWIM6, ZYX
Column: 12864_2024_11030_MOESM5_ESM.xlsx-Pig-gene

Paper: PMC11613757 (part 5 of 9)
